Source: Rummagene, which extracts columns of genes from supplementary tables. Genes are given as human symbols even where the study used another organism, and not in the table's order.

Genes (13): APEX1 CD4 CD8A H2AX HR IFNB1 IRF3 NTHL1 OGG1 POLB STING1 TBK1 XRCC1
Column: CAS-111-3493.nxml--Variables
Caption: COX regression. The results of univariate COX demonstrated that XRCC1 (HR: 1.865, 95% CI: 1.145‐3.15**2**)  Univariate and multivariate COX regression analysis of the prognosis of immunohistochemistry (IHC) markers for relapse‐free survival (RFS) in the training cohortHRAPE1XRCC1POLBNTH1OGG1STINGTBK1IRF3IFNB1CD3CD4CD8CD20H2AX

Genes (11): APEX1 CD4 CD8A H2AX IFNB1 IRF3 NTHL1 OGG1 STING1 TBK1 XRCC1
Column: CAS-111-3493-s001.docx-0-Antibody; CAS-111-3493-s001.docx-1-Unnamed_0
Caption: 3% H2O2–methanol solution for 10 minutes to reduce endogenous peroxidase activity. Primary antibodies (Table **S1**)  Table S1‐S2, Fig S1  Click here for additional data file

Paper: PMC7541020
